Paper: PMC9122264 (part 3 of 7)
Gene lists read by software from the paper's tables and supplementary files (Rummagene). Names were converted to human gene symbols, whatever the organism studied; row order is not kept.

Column: mmc5.xlsx-Mac_subcluster_5-Gene-ID
Genes (783): LAMTOR1, RBP4, VMO1, KIAA0408, FTH1, GPR65, APMAP, RASA3, SLC46A1, CPVL, RPLP0, NAMPT, ZCWPW1, ECM1, GPD1, SMAP2, BLOC1S2, RPL11, CFD, HSD17B11, RPS8, NECAP2, SVIP, RETN, STAT1, RNF19B, PRELID1, TGOLN2, TNIP1, RPS27A, PDE4B, BLVRA, ERV3-1, ENO3, LPL, SYK, CLEC12A, DRAM1, COMT, RPL13, RPL27, RPL9, IL6ST, RB1, IL1A, SESN3, LY6E, GALNT12, SCD, BLOC1S1, RARRES1, MX1, SERPINB10, PROS1, CYSTM1, ACER3, PNRC1, SQSTM1, UBE2D1, SRGN, KMO, RPS11, CALM3, FKBP5, S100A11, CFLAR, ANKRD22, TAP1, FPR3, KLF10, LBR, ABHD5, CISD3, GBP2, TIMD4, CSTB, PEX19, CYRIA, LIMCH1, TNFRSF12A, HBEGF, TMBIM1, BEX3, RBX1, ADAM17, NAPG, TNFRSF14, NDUFB1, UBE2A, DYNLL1, CD300LD, RPL38, RAB7A, SGMS2, POR, BLZF1, RPL18, ACOT11, AP2S1, DCAF6, SCIN, SH3KBP1, CSF2RB, PECAM1, MRC1, CD93, IER3, CD80, SGMS1, TPPP3, C3AR1, RPL23, ID3, PRR13, RPL31, PLTP, MARCKS, FCGR1A, GZF1, COLEC12, ETV3, PARM1, ARPC5, SLC1A5, HIPK2, STOM, PDLIM1, CCL18, CDCP1, TMEM150B, RASA1, PLBD1, PSMB5, CD84, GLIPR2, ACSL1, FBXO9, TMEM123, FAU, RALA, CD86, MAP3K2, HMGN1, MYOF, PLA2G15, NUB1, RASSF2, SUMF1, TCF7L2, FCGR2A, IL4I1, SERF2, RPS21, APIP, PPARG, PTPRE, PLEK, ITGA4, MAN2B1, OAZ1, CLEC6A, TGM2, TXNDC17, UBB, RPS7, TUBA1B, TUBB6, TNFSF10, CTSH, ITGA6, IRS2, CDKN1B, APOL4, NR4A1, TBC1D9, CAPZA1, C1QBP, PFAS, RPS29, LILRA5, GYPC, ENTPD1, MSN, NR4A2, OLR1, ZFP36L1, NDUFS5, GPAM, IVNS1ABP, MX2, GCNT1, ERO1A, TTC39B, TMEM14A, CD63, PSTPIP1, CD109, GIMAP6, FRMD4A, ARL4C, JAK2, EXOC5, LRRK2, DSTN, VCAN, CD1D, EREG, TMEM97, BCL2A1, SEC14L1, CXCL10, PXDC1, GPALPP1, EHD1, CD101, FOSL2, HAUS2, BRI3, ANTXR2, CMKLR1, SLC9A9, CLIC2, B3GNT5, RCSD1, SGPL1, PTMA, CAMP, RAB10, KCNE1, ATP6V0C, SGK1, TNFSF13, MYL6, C2, VPS29, SLC11A1, MTHFS, SIGLEC11, SERPINB9, HES1, PSAP, ALOX5AP, IL1B, TCEAL9, USP22, NUCB1, SERPINE1, LRPAP1, HYCC1, CD9, RNF144B, GSTO1, RPS24, KLHDC8B, NDUFC2, STAC3, RPS27, ABCA1, HIF1A, FOLR2, ACSL3, VOPP1, PYGL, RPLP1, NDUFA12, FOSB, EML4, TGFBR1, DHDH, FAM107B, GCA, RAP1B, SP110, MME, TSPO, EHHADH, DUSP2, BID, P2RY6, VEGFA, MARCO, MT-CO3, PLA2G2D, CD274, CHCHD2, RPL5, SLCO2B1, HMOX2, ARHGEF28, RPL30, ENSA, HSP90AB1, KCTD10, FLVCR2, IGFLR1, ATP13A3, PSMB9, RPS18, NR4A3, TFPI, HAVCR2, PTGS2, EPB41L3, LGALS3, GNG2, DNASE2B, BCL2L11, PCCA, PFDN2, SLAMF7, ARPC1B, FGL2, ATP10A, RPL13A, RNASEK, CLEC5A, SLC2A3, GALNT1, BTG1, DBNDD2, RAB13, PRDX1, MGLL, EZR, ARL6IP5, RACK1, ASAH1, PIM3, LRRFIP2, GINM1, MOCOS, AWAT2, CD68, DOK2, IL6R, RGS10, PTPN2, GPR34, PKIB, KCNA3, SOCS3, RIPK2, LGALS3BP, GRN, SMC6, NRIP1, RND3, WAS, CD164, RAB11FIP1, FABP5, RPS19, DNAJA1, BIRC3, GPCPD1, CHI3L1, TECR, ADAMTSL4, GABARAPL1, DOCK10, CAPG, AMIGO2, LAT2, RNASE2, SHTN1, RPL4, UBD, OST4, CEBPB, IL18, RNH1, SORT1, SPNS1, VAPA, CSRNP1, CORO1A, RPS3A, SPHK1, TATDN3, TMEM86A, IL2RA, DAB2, STAP1, WLS, CMBL, NFKBIA, SLC25A25, IL16, IFIT1, ATF3, AOAH, RGCC, SLC7A7, EEF1B2, HDDC2, APOBEC3A, CDC42BPB, TNFAIP2, ABHD12, SLC25A6, APOL6, ELL2, POLD4, GMCL1, PRKAR2B, SIK1, NCEH1, ACAT1, SECTM1, GNG12, CLEC4E, PLEKHO1, IL13RA1, BCL2L14, CFP, LPAR6, AGTRAP, AP2M1, SLAMF9, JAK1, NUPR1, AFF1, ST8SIA4, CD163, SLAMF8, CD177, PTPN1, MTSS1, CD52, TES, AKAP9, NRP2, AGPAT2, PTEN, CLEC7A, CD300LF, TUBA1A, CDC42EP3, VASP, GPHN, SLC29A1, LILRB4, GPR141, FFAR4, MTHFD1L, LIMD2, NCF2, RHOU, RPS9, ZFP36, ITIH5, RBFOX2, PIK3R1, XRN1, NAP1L1, F13A1, UPF3A, GNA13, RMDN3, S100A2, PTP4A1, CLTA, SNX1, CD40, LGMN, IRF1, ARL11, VPS37B, TLR2, MFSD1, GPX4, IFI6, ATP6V1F, MEF2C, PRDX5, FCN1, TNFAIP3, FCGR2B, CST3, PPT1, SERP1, BIK, ALDH9A1, CD48, OSBPL11, CD14, SCP2, COTL1, RPS15A, DMXL2, PRAP1, ANXA4, ARL6IP1, IL18BP, GSTP1, FCER1G, RAB30, CARD16, RGS18, TUT7, RPL35, DEGS1, ANXA2, MPC2, RPL6, TMEM38A, GCH1, ABCG1, CUL1, LTA4H, CSF1R, BPNT2, PSMB10, RPS16, NDRG1, LCP2, APP, MMD, PRDM1, TNFSF13B, AKR1C3, JUNB, REEP3, HERPUD1, CPEB4, PLAAT4, GMFG, FN1, EIF2B3, RPS5, PLAUR, SULF2, NUFIP1, METTL9, C1QA, CCR5, MMP19, NOP10, TNFRSF1B, CACNB4, PIK3AP1, CALM2, TP53I13, ANXA7, CLEC2B, ZNF331, ARID5A, DHRS7, TAGLN2, JUN, SCN1B, IFI44, ZCCHC2, CD36, MTHFD2, FYB1, POLR2E, CXCR4, LSM6, SAMSN1, ADI1, GZMB, TMEM170B, PDE2A, GADD45B, PPDPF, DRAM2, SCPEP1, KCTD12, ATP5IF1, ICAM1, ATPSCKMT, TIPE2, ARL5B, FTL, APOC1, MSR1, ALDH2, IFITM1, CD302, DST, NR1H3, GPD1L, HACL1, PRNP, TRMT112, NPTN, MS4A7, UROD, MRPS15, CNDP2, CHIT1, FOS, SERPING1, PPA1, RPS14, FCGRT, LIMA1, DIPK1A, RGL1, OAS1, TGFBR2, VAMP8, TMBIM6, IRF7, MT-CYB, GNS, IFIT2, PEA15, IFNGR2, REL, FABP4, RPS10, PSMA6, ETV6, TAMALIN, APOBEC3B, PSMA7, ITGB1, ISG20, ATP6V1G1, MCEMP1, ITPK1, PTGDS, TIMP2, GDF15, ATP5PF, HIPK3, FNBP1, NLRP3, ECHDC1, APOC2, RUNX3, CTSD, SDC2, HSD17B12, TXNIP, CITED2, TGFBI, NAA50, SH3BGRL, UBE3D, IL4R, PFN1, DBI, ACBD6, LPCAT2, ATP5MG, TMEM14B, NINJ1, RTN4, CCL5, RPL10, CTSA, BLOC1S6, MMP14, NPC2, LSP1, ALOX5, NDUFA2, ABRACL, IDH1, ZNF267, CDH1, NEURL3, SNX20, HPS3, UQCC5, FHL1, BHLHE41, NCF1, CP, CHMP3, PLD3, DNMT1, RPS3, PELI1, FDX1, RTN3, PLXNC1, PYCARD, EVI2A, BSG, QSOX1, SLC8A1, REEP5, HCST, LGALS8, LMNA, LYAR, MXD1, RASSF5, TSPAN3, APOC4, MGST3, IFI44L, M6PR, RAN, AGPS, TRPM2, CD3D, S100A6, LRP1, ATP6V0B, YBX1, MSMO1, ACP5, UBC, WARS1, LRRFIP1, CCL3, GAPDH, AMOTL1, EIF4A2, SEMA3C, RPS12, SOD2, ABHD2, ID2, ETHE1, STX12, ACTN1, PREX1, APOL2, HSBP1, MT-CO2, ANPEP, LY75, CRIP1, TRPV2, CDA, RAC2, PITPNA, VAT1, MAP1LC3B, TMEM176A, ANXA1, MINK1, CSF3R, TSC22D1, SLC6A6, ARHGAP18, LTB4R, CHD1, NT5C3A, ANXA5, HEXB, SLFN13, TXN, C3, CTSL, HADH, MKNK1, CLIC4, DSE, ADIPOQ, SLC16A3, IL1RN, UBASH3B, METRNL, DENND4C, ADAMDEC1, MYO6, RPL18A, IL10RA, CD151, TREM2, FUOM, VAMP3, KDM7A, SLC37A2, HEATR1, PEBP1, ZNF704, LST1, IFIT3, CRYBG3, MYDGF, PLXDC2, PADI2, TMEM176B, VWA8, ADA

Column: mmc5.xlsx-Mac_subcluster_6-Gene-ID
Genes (1558): DOP1B, RBX1, DHX29, XPO6, SLAMF9, LARP4B, CHD8, MKNK2, COP1, UFM1, EWSR1, MALT1, CACYBP, RBM14, ANKRD26, NAV1, LYST, TGFBR2, CD93, RPS16, MT-ND3, WDR82, SIPA1L1, HOOK3, CEP295, PRRC2C, ERO1B, CLK1, STIM2, NDUFC2, FBXO33, S100A9, ADNP, EPG5, SAT1, EIF5B, TAOK3, PCBD1, CREG1, DERA, WAPL, BAZ2B, SPG11, RB1CC1, VPS13B, GSK3B, DDX60, FMNL2, PPP1R9B, MIF, U2SURP, VDAC1, HIVEP1, CYFIP1, RHOQ, BRWD1, UBA52, IFFO1, POLD4, ATP6V1B2, ERBIN, SH3BGRL3, ANKRD44, ZC3H11A, DOCK8, PPP6R3, TSPAN33, APOBEC3B, CDV3, ESYT2, UBE2S, TMSB10, RPL39, DICER1, MED13L, TRPS1, ARF5, DHX58, RIGI, HNRNPA3, CD59, ITGB1, GNAQ, RAC2, DYNLL1, MDM2, ATP6V1G1, RPS18, VCAN, CIITA, DDX42, MTHFR, SERPINB1, SOS2, SAMD4A, SEC61B, RPL35, PARP9, ROCK1, RRBP1, GLYR1, SMG1, DCTN4, ARPC5, CHSY1, RALGAPA1, MED13, PYCARD, GCC2, HUWE1, RTF1, TET2, RFC1, RPL7, SUPT5H, IWS1, RACK1, SULF2, INPP5F, SEC63, ANTXR2, CXXC1, ATP2B1, CEP85L, CLCN5, RGL2, PRP4K, CAPZB, RBM23, MTR, GLIPR2, CAST, IFITM1, PAXBP1, RBM5, TNFAIP3, DENND4A, SYK, IFIH1, GTF3A, MT-ND5, RALGAPA2, CHD4, VMO1, CRIP1, CASS4, RPL38, MSR1, DST, HCFC1, CAP1, EIF3A, ELOB, PSENEN, ANKRD10, SMCHD1, TYROBP, CREB5, SPTAN1, GRK3, CD74, ATXN7, STT3B, DGKZ, CSTB, RGL1, USP32, RBBP8, MLEC, SETD2, SIVA1, SBNO2, ARPC1B, CSTA, HBP1, USP37, SMC5, ARFGEF2, PPP4R3A, IQGAP2, TP53INP2, STMN1, BCLAF1, RLF, CAPG, PTPN1, APOL6, STK10, CELF2, PRRC2A, CSDE1, MEF2C, MYDGF, ANXA5, RBM39, PTK2B, SCAF11, NCF1, PADI2, BASP1, IFNGR2, CHIT1, CNPPD1, MAGT1, S100A4, RAPGEF6, MACF1, RBM3, FOXO3, IFNGR1, FNDC3B, SIK3, GNL3, RICTOR, RPL37A, USF2, CHD9, MLLT6, LRRK2, USP24, CHD6, ASH1L, CHD1, SESN3, MGA, APOBEC3A, EXOC1, VPS13D, MAP7D1, PLXND1, PCYT1A, HPS5, DOCK7, GNA13, WASHC3, MORC3, RUBCN, KPNA4, MAP3K11, PTBP1, COXFA4, PRDM2, NOP10, LYN, SLC6A6, NUP153, NAA15, USP34, UBR5, PLBD1, ATP5MC3, POMP, DNASE2, GMFG, BICD2, NDUFV1, TPI1, FUOM, DAPK1, RNF149, SNRPD2, RNF13, CCT5, ALCAM, BAZ1B, PAN3, NFAT5, UBC, ZFYVE16, OS9, DPP7, CEBPB, MGST2, SPTSSA, IGFBP4, MT-CO2, VCPIP1, ATP5IF1, SAFB, B4GALT5, AKT3, RAPGEF2, FGR, MAP3K2, ATP1B1, GABARAPL2, HSP90AA1, CMKLR1, RNF7, SFPQ, PIKFYVE, FAM20C, ZNF267, NOTCH2, DNM1L, MOB1A, N4BP1, TMEM14B, MTSS1, FMN1, RPL5, PDXDC1, SCAPER, RAD50, RPS20, CTNNB1, CLCN7, ATF7IP, CHCHD2, GANAB, CLN3, MMP14, ADGRE5, OTULIN, PLPP5, RPL27A, AGO2, CEP135, S100A10, CCNH, GRB2, NDUFA2, NDUFA3, LARP1, TTC3, AP2M1, THRAP3, ZFX, TNRC6A, FOS, RBBP6, VPS13A, UBAP2L, ZNFX1, SOD1, SEC11C, PITPNA, EIF1, VPS29, CENPC, MYSM1, VEGFA, TBC1D4, SLC1A4, RPL14, SSR2, USP48, TLR4, SF3B6, THOC2, THBS1, DHX9, SATB1, TOMM5, ETHE1, MTPN, HEXIM1, HIVEP2, TRIP12, CSF1R, GAPDH, SP110, ZYX, EZH2, LTN1, RBM27, MSL3, ERAP1, PLXDC2, SDCCAG8, ZRANB1, SS18L2, ASAP1, IL10RA, SLIRP, ZFP30, IFRD1, PACSIN2, MEPCE, KDM5A, KTN1, DOCK4, RUNX3, NCOR2, RPL13A, AIM2, ARGLU1, SGPL1, CAPZA1, AHCTF1, PPA1, NFX1, SLC20A1, TP53BP2, UBE2N, FAM168B, BPTF, UNC93B1, ZMYM5, CAMP, PRRC2B, ITM2B, MYLIP, ADAMDEC1, FCHO2, BBX, RPS29, YTHDC2, CCNT1, DPM3, SAV1, SYNJ1, TPP2, FCER1G, NIPBL, SMARCA2, KIAA0232, STAB1, EPB41L2, SSH2, ALDH2, GNB2, PSAP, JMJD1C, RPL3, HIGD1A, RDX, RAN, TAGLN2, WDR46, TOPORS, MTREX, ATP2A2, PARP14, MAP2K3, NDUFB6, ACSL1, TRIM44, ARIH1, CALHM6, SWT1, CARD16, PLCB2, VPS13C, INPP4A, ZCCHC2, CXCL10, UVRAG, GTF2I, YWHAG, SPCS3, HIPK3, AMDHD2, SH3BGRL, CALM2, PDE4A, WBP1L, RPL15, ID2, VOPP1, EIF3F, AMFR, CUL3, MRPS21, TNS3, ZNF331, RBM4, MS4A7, NDUFA7, PRPF38B, CFL1, SERTAD2, NEURL3, CYRIA, MSL2, SNRPB2, SAP18, CCNT2, UBR2, SLC25A37, SEC24B, ELL2, TOMM20, ATP5F1A, EHBP1L1, NSD1, NXF1, TKT, GZMB, SLC2A5, CREBBP, ADCY7, RPL26, PPIB, DOCK5, ACTG1, SEMA4A, SNX9, CEP162, GRINA, ATP5PF, PRELID1, PNRC2, MT-ND4, POLR1D, PTEN, EVI2B, DSTN, IRF2BP2, ATP5MK, NFKB1, PDCD6IP, DUSP5, CTSZ, SPEN, CCDC152, NDUFS5, RAB31, MCTP1, BAIAP2, TRANK1, GNAI2, UBA1, MYL6, KLF7, ARID4B, TK2, APOC1, NDUFB4, KLF6, FOSL2, BOD1L1, DAZAP1, TRA2B, USP25, TTYH3, TLK2, SDCBP, TOP2B, HSPA8, FTH1, ATF6, ARID5A, ATP6V0A1, RERE, LY75, GRIPAP1, MANBA, TACC1, WWC2, HNRNPL, CCDC174, BLVRB, RAP1B, AOAH, RAPGEF1, FAM120A, CIMAP1B, LAMTOR1, STX17, SHOC2, IL6R, VAMP8, ATRX, TMBIM4, GPR34, FHOD1, FUBP1, KLC1, NPEPPS, TRPM7, PLEKHO1, CAMK2D, WRN, BIRC6, WDR83OS, GZF1, NSD3, DDX46, ANKRD11, TMED9, ITSN2, PLAC8, LRRFIP1, BTAF1, ATP5MC2, ORAI1, JMY, SECISBP2, ZC3HAV1, MYADM, HERC1, ASAH1, PSMB9, HEBP1, ARHGAP26, ARPC2, RMDN3, TRIM28, BSG, MTMR14, NDUFB1, ARL6IP1, TSC22D2, LFNG, RUFY3, CD80, SF3B2, BRD2, DIAPH2, CORO1A, CORO7, PANX1, TMEM9B, SUPT6H, NR4A1, SLC16A3, ADAM19, SIRT1, WDFY4, DDX60L, SNRNP70, CD3D, HIPK1, VTI1A, UBR1, BLTP2, RBM47, ATP5F1E, ABRACL, SPHK1, RBM25, HNRNPU, PFDN5, CCDC142, DUSP2, TENT5A, RELB, RPS24, MRPL13, OST4, MT-CO3, RGS1, ASXL2, PPP3CA, DDX39B, DNMT1, REV3L, PPIL4, ESCO1, LCORL, SETDB2, SDHB, CEP170, MCEMP1, OGT, PKN2, AKAP17A, EP400, PSMB5, ANKRD12, PDS5A, NOD2, ANKRD13A, ZBED1, NIN, CUL1, MAP1LC3B, QKI, ARF1, CREBRF, EVI5, STK17A, HSPH1, NOP14, PLEKHA2, TOP1, STAG1, SRP14, CMTM6, ZFAND5, PPFIA1, RHOA, RSRP1, ALDOA, ITPR2, MYOF, NOL8, AIF1, ATP5PD, GTF3C1, ARID2, ACTR3, CDC37, TCF4, CD81, MEF2A, RPS26, SPAG9, TEP1, RPS15A, OPA1, LENG8, CD53, CLEC12A, ZSWIM6, STX3, ZMIZ1, ITGAV, PBRM1, NR4A2, DYNLT1, SCD, RIF1, HECA, CTSL, AHNAK, PSMA3, SLC8B1, HNRNPK, KRTCAP2, RPS21, RPL18, GALNT1, NOP56, ARHGEF11, FBXO11, GPX1, DCAF10, ARL6IP5, ZMYM4, NAIP, MRPL17, GAB2, SCLT1, GK, SMC3, SFT2D1, ADAMTSL4, RETREG2, SIK1, XRN1, RWDD1, PDE4B, HTT, NFE2L2, MVP, UBB, IRF7, ATP5F1C, ZZEF1, UBALD2, HELZ, NPM1, PLP2, ILF3, PLXNA1, CAMSAP2, ARID4A, EPB41L3, FURIN, ZEB2, DPYSL2, ETV3, BRD10, USP36, PSMA7, MARCO, MAP4K4, GON4L, METAP2, CERT1, HP1BP3, ASCC3, MYCBP2, RPS9, ERC1, PKIB, MYO9A, SDHAF2, INPP5D, GLS, RPS12, TYMP, SLC8A1, RSF1, FCGRT, PSPC1, CXCL9, BAZ2A, EEF2, ARFGEF1, EIF3E, SDF4, AP3D1, CHI3L1, MARCKSL1, RPL36AL, CNTRL, MRPS15, DOCK11, LTA4H, WNK1, DENND5A, PSME4, CDK13, UTRN, PLEKHM1, OXSR1, PSMA5, ANKRD17, MADD, HECTD1, FNBP4, SLC25A5, SNRPD3, TRPM2, PARP12, SLK, PUM2, ZMYM2, PSMB1, TLN1, TBC1D9, RPL30, FMNL1, PDLIM5, LUC7L3, PLXNB2, NKTR, NFKBIE, FKBP15, TGFBR1, AKAP8, CTSB, HERC2, TMEM59, PREX1, SOS1, RPL18A, MICOS10, NEK1, RUFY1, GMIP, JTB, PSME2, MRPL34, IQSEC1, DYRK1A, NUPR1, JUND, ACTB, PLA2G4C, USP22, VCP, WASHC4, TNFAIP2, FNBP1, CSF2RB, ETNK1, WDR33, HES1, PPARG, ERH, DNPEP, ARHGAP17, POLD3, EEF2K, PTPN12, CTBP1, FTSJ3, GSTK1, TARDBP, SERF2, FOSB, TMEM120A, SASH1, LEPROT, ABCF1, LY6E, CIAO2B, LPAR6, RPS5, MAT2A, TRABD, CNTLN, COMMD6, KCNMA1, USP8, OGA, SUB1, FRYL, NEMF, ZFP36L1, CHCHD6, PPP1R10, PHF20L1, ALPK1, AGPAT3, MTIF2, TAB2, MYO5A, DNAJC19, POGZ, GCH1, KLF4, FAM13B, EZR, AFF1, ATP5MG, PICALM, ELOC, KPNB1, CTR9, ATP9B, AHI1, RPS19, EIF3J, SLC37A2, LAT2, GNG10, BAZ1A, SLC43A3, STAT6, SLC11A2, LRP1, ACSL3, IDO1, GSAP, MAFG, TNFSF13B, RPL22, SFSWAP, WSB2, KIF13B, YTHDC1, CHURC1, FCN1, RPS28, H3-3B, PLCG2, NIBAN1, BLOC1S6, OFD1, DNASE2B, MARK3, CLTA, TRMT112, RPS13, MRPS14, EIF3B, TASOR2, EEA1, SAP30BP, TRA2A, SNX29, FNIP2, CD164, ADAP1, CDK12, LIPA, LAPTM5, CD44, BEX3, BMP2K, TOR3A, ATM, CD52, SLC15A3, HSBP1, VAPA, MILR1, STAT2, TAF15, RASGEF1B, PABPC4, MARCKS, FOXN3, GPAT4, TMF1, DDHD1, KCTD12, SVBP, EIF4G3, IGF2R, HSD17B11, KDM7A, LARS1, ATP5PB, SEC24A, DDX24, FAM162A, RBM26, MCL1, YPEL3, ARRDC2, MT-ND2, SIGLEC1, TRIO, SBF2, ARHGEF10L, LPP, GPATCH8, APOC4, KDM6B, POLR2A, SYVN1, RNF19B, LONRF3, BCL3, USP9X, ALOX5AP, RCOR1, MFSD12, BZW1, NCOA1, EID1, UBE2Q1, HTATSF1, TRAF3, PECAM1, TSPO, CUX1, UBR4, IKBKG, TRAPPC10, N4BP2L2, ECHDC1, IL7R, DBI, SETX, RETN, NAA38, CEBPA, SEC61A1, HMGN1, CSRNP2, TMUB1, TCF25, YTHDF3, PEBP1, PPP4R2, TNS1, TOB2, SBNO1, AHNAK2, TMEM14C, CNPY3, TPR, KDM2A, PXDC1, ARID1A, EHD1, CSNK1G2, REST, ARL4C, ATG12, ENY2, DOCK10, WDR26, ST3GAL1, NDUFS4, LAMTOR5, ATG3, ZFC3H1, CD47, PRPF8, RPS11, SREK1, NASP, SUN2, YWHAZ, RPS25, CD48, SNRPE, GPATCH11, GBP2, TRIB1, ZC3H13, PIK3AP1, PCM1, CBX6, NUP98, NDUFA12, MAN2A1, ITGAX, NUMA1, RPL9, DAAM1, UBE3A, PDS5B, NBN, SMARCA4, SDC2, FTL, PSMB8, TXNDC17, CD63, NDUFA1, SSH1, TRRAP, CEP120, APAF1, MTDH, TGFB1, VMP1, PURB, RRAGC, CLTC, DHRS7, UBL5, JUNB, MAN2C1, PSMA6, STX4, CEP350, CDC42, NUFIP2, RPS3, TCIRG1, EREG, PTMA, CD58, OTUD1, PSMD2, SRP19, RARRES1, HNRNPH1, EIF3K, SRP9, RARA, NR4A3, CLIP1, CDC5L, DENND1B, RPS6, XPC, RABL6, PFKL, CHMP1B, RPL23, SRGAP2, ATXN1, CTSD, EEF1D, ZNF518A, LYZ, RNASEH2C, SAMD9L, RPL13, CAPZA2, CLIC1, PRR14L, PTP4A2, KMT2E, SLC25A6, PTPRE, EIF5A, RNF187, NACA, PDCD10, SUSD6, RAB10, PIM3, TOMM7, ABCA1, SIRPA, SMC4, GOLGA4, PHIP, RPL21, INO80, KMT2C, LGALS1, ABR, RNMT, ECPAS, GPBP1, RPL27, YWHAH, BDP1, PRDX1, ETV6, ROCK2, PRKCB, ZFP91, LSM6, SLC12A6, USP12, PARK7, OAZ1, TUT7, VPS39, BCL2A1, SNRNP200, FYB1, LMNA, CALM1, RPL22L1, ZNF703, ITPR1, IKZF1, TMSB4X, ICE1, HIPK2, PTGS2, ARAF, EEF1G, CTSS, PCBP2, MDM4, USP16, BLOC1S2, SGK3, IFI27L2, GBA1, CLCN3, SEC23IP, DMXL2, TMEM259, PFN1, SRSF3, WIPI1, NF1, HCK, FMNL3, RPS27L, RTN4, FAU, G3BP1, SMIM7, EPRS1, REL, USP15, ESF1, CNBP, MTMR3, IGFBP7, BAX, ARHGAP4, FBRS, RPS3A, SECTM1, EP300, MPEG1, GIGYF2, MT-ND1, DCAF8, ARHGEF7, TMEM258, ZFP36L2, SLC12A7, DNAJC13, EXOC4, CCNL1, RSRC2, USP6NL, SENP6, OSTC, RBMS1, TRIP11, CISD2, NDUFB9, SSR4, MAP2K2, SETD5, EMB, ARHGEF2, NLRC5, ICAM1, POLR2F, GPX4, CNIH4, MMP19, HACD4, NCOA2, SRSF6, CCDC186, DDX5, PPP1R12A, PBXIP1, PER1, OTUD4, PLXNC1, SKIL, ARHGAP21, WDR81, RANBP2, PHF20, BMS1, KIDINS220, RPL31, MFHAS1, ROMO1, RPL24, SEC61G, RAP2B, MT-ATP6, RPS8, PNN, DNAJA1, METRNL, SRRM1, MYO9B, TLE3, IFI6, NDUFB2, RPL11, PDIA3, MIDN, IER3, MT-ND4L, CLPTM1L, RNASEK, NDFIP1, PATL1, LPGAT1, DPYD, RAB21, SH2B3, TLCD2, NUB1, AKAP13, VAV3, PLEKHM2, OSTF1, TCERG1, RESF1, DOCK2, NR3C1, UBN1, CTNND1, GTF2H5, TRAPPC8, PFKFB3, GNPDA1, GGNBP2, PCF11, PRMT9, PRKDC, ZMYND8, KLF2, PHRF1, ZNF638, CEBPZ, CHORDC1, TSPOAP1, POLR2E, SRGN, NRIP1, ZDHHC7, HNRNPAB, EDEM1, REEP5, GTF2B, ATP6V1F, EIF5, NDUFC1, INTS6, NAB1, ZNF644, FBXW7, NDUFA11, TAF1D, HNRNPUL2, TAF7, TAF9, INSIG1, PNISR, SYNE2, ZNF292, PPIG, PRR13, SMAD7, TNIP1, BRD4, ITSN1, ATP5PO, MRPL33, BCL2L11, ZBTB1, TREML1, GPNMB, TMEM50A, ARHGDIB, CTBS, TPP1, HIF1A, CELF1, ARHGAP10, JARID2, NFIL3, THADA, CCAR1, PUM1, CTSH, PHC3, SSR3, RPL4, SMARCC1, ANXA2, APC, GRK2, S100A6, RPL37, BRWD3, TTC39C, LY96, HPS3, AKAP9, ARHGAP5, UBE2L3, RBM19, CFD, GSTP1, EEIG2, PELI1, FCGR2A, SMAP2, SLTM, MPC2, YBX3, NFKB2, EEF1A1, WDFY3, DNM2, PRPF40A, LAGE3, ACIN1, YY1, LPIN2, PRKX, KHSRP, NCOR1, RALGDS, CD83, VAV1, CALR, TFEC, SRI, RBPJ, ANAPC11, SEC16A, SEC62, PGGT1B, BAG1, SPCS1, NCOA3, ZNF451, ARID1B, RPLP2, RNF213, KMT2D, DNAJC2, BLTP1, SWAP70, TMEM131, SRSF4, TNRC6B, KPNA6, PGK1, SUZ12, ATAD2B, TRAK1, GAS7, SON, RNF145, LACTB, DDB1, DMXL1, CD14, FGD4, GOLGB1, WIPF1, EIF3H, RC3H1, SRSF11, CHD2, SCP2, GLRX, RPL32, TAMALIN, ITGA5, RPS6KA5, IL10RB, CYTH1, WDR70, MAPKAPK2, FLNA, JAK2, CCDC88A, HBEGF, DHX36, RNPEPL1, UBR3, MT-CYB, ALDH9A1, MIA2, THBD, ATP5MF, KLF10, DYNLRB1, TTC19, ZUP1, CCL18, PPP3R1, RPL35A, NUFIP1, IFI27, MT-CO1, ZFHX3, AFF4, RPS27A, EFL1, UBP1, KIF16B, USP7, DDX21, GPALPP1, RPS17, ZNF800, SAFB2, RAB12, WTAP, ATP13A3, PRDX5, TLR2, ATP6V0E1, COPS9, PAF1, TMEM86B, DIAPH1, SERPING1, PCNT, SDHD, CPEB4, PLEC, RPL10A, SLC4A7, BLOC1S1, TRIM38, CNOT1, CXCL8, RPL19, CD36, NPC2, UPF2, ISG20, MIDEAS, SLC38A2, RSL24D1, SRRM2, AP3B1, C1QC, IFI30, FNIP1, SCARB2, YBX1

Column: mmc5.xlsx-Mac_subcluster_7-Gene-ID
Genes (650): VAMP8, SUB1, GSAP, BID, CSTB, CD4, PICALM, IFI6, UGCG, AXL, UBD, TMSB10, RNASET2, TNFRSF14, GPCPD1, PLA2G2D, AGTRAP, ATPSCKMT, IFNGR2, NR4A3, S100A6, RNF13, ERO1A, FERMT3, LAMP3, CXCL9, AP1B1, LIMK1, APOE, FMNL2, CD177, EPB41L2, C1QC, FN1, FRMD4B, SYK, NFE2L3, GSTK1, ARHGAP15, ATOX1, DNAJC10, CLEC4A, TMSB4X, ASAP1, VEGFA, PDSS1, TMEM176B, STMN1, IVNS1ABP, GLIPR1, ARID5B, DHRS9, ALOX5AP, NFKBIA, TBC1D4, CCDC152, PLEKHO1, SMPDL3A, TREML2, PHF21A, NFKBIZ, CREG1, NUB1, TMEM123, ZFAND5, KMO, IL18BP, DARS1, ALPK1, RAB20, ALDOC, IL1RAP, USO1, TGM2, LITAF, TMEM205, KIDINS220, CD93, ARRDC4, EXOC4, PHLDA1, HIF1A, IL1RN, PGAM1, C1QA, CSF3R, CDH1, CALHM6, MRC1, PSMB9, LRRK2, NR4A1, ALDH1A1, CALM1, CTNND1, H3-3B, KLHDC8B, MGST3, STAR, TMEM86A, RB1, MEF2C, ST3GAL1, LAT2, EHD1, ABCG1, GLRX, MT-CYB, ITGAV, PLAUR, DRAM1, ITPK1, PGK1, TUBB2A, FOLR2, AZU1, DOK2, PSENEN, ABCA1, LIG1, NUPR1, CDKN1A, GLIPR2, BTG2, ASAH1, UBL5, SERPINB1, SLC31A2, IL13RA1, ANXA2, GBE1, PEBP1, APOL4, PLXNC1, EDN1, SLAMF7, SKIL, FTH1, CSTA, SGK3, ANPEP, RNF19B, NR1H3, MCTP1, C5AR1, CSRP1, TMEM176A, CCL3, CKAP4, OLR1, ADM, PRCP, FCN1, LAP3, ZNF267, CTSH, OPTN, APOL6, ARL6IP5, ADAM8, PTMA, SNX10, CXCL10, CERS6, MYL6, MITF, APOL2, OLFML3, RPL11, PTTG1IP, LIPA, PCF11, HEXB, NIBAN2, PTAFR, TNFAIP3, NFE2L1, TXNIP, B4GALT1, BNIP3L, PIK3CG, OAZ1, PGD, MT-ND1, SLC39A4, IL6, BIRC3, NAAA, DAB2, DAPP1, SLC2A6, TMEM144, RPS10, ITM2B, TMX4, PNRC1, CD274, AHR, ARL5A, MT-ND3, FAM162A, SGK1, OSGIN2, JMJD1C, ACYP2, NUMB, NINJ1, MSR1, ARL4C, MERTK, PLA2G4C, NDRG1, NEDD9, AK4, PSME2, ARPC5, GDI2, PAPSS1, SLC7A11, HILPDA, INSIG1, CRISPLD2, TNS3, AOAH, HEXA, SLC6A6, ANXA6, UBB, CP, PLAAT4, XRN1, TOMM20, LCP2, IL2RA, NIBAN1, SLC2A5, BLVRA, CXCL11, LPIN2, SLCO2B1, SNX1, BCL2L14, AP2M1, RAB13, GAPDH, SNX2, TOMM7, RDX, IER3, SERPINB10, RFTN1, SMC6, RILPL2, RGS18, SAMD4A, ALAS1, CTSL, TPPP3, ZNF395, ABHD5, PPARG, RPL3, S100A8, SLC18B1, SLC43A3, G0S2, MT-CO3, AKR1B1, PDCD1LG2, ADA2, PTPN1, FBXO34, GCH1, PHACTR1, OTULINL, LYZ, CAT, CD151, GZMB, TUBB, EBI3, EMB, HBEGF, CLEC4E, CMKLR1, MMP9, RALA, BTG3, AK2, CXCL8, STAT3, VDAC2, CD40, QPCT, PARM1, TGFBI, DIAPH1, CHI3L1, LIMK2, UPF3A, EEF1AKMT3, MNDA, DHRS7, SCD, ATP6V1B2, EMP3, N4BP1, LGALS1, EPSTI1, TRAF1, PLXDC2, TIPARP, MTHFD2, LONRF3, SERPINA1, BEX3, CD14, ITGA4, TSPAN3, IQGAP2, RHBDF2, CD9, CHSY1, BHLHE40, CCND2, THBS1, STAT1, NFE2L2, POLR2E, DUSP1, SQOR, WARS1, SRC, KDM3A, AMPD3, ATF5, FCGRT, CTSB, ALDOA, CCL19, FAU, TREM2, EIF4EBP1, TRIM25, TSFM, BCL2L11, NDUFB9, ST8SIA4, SOD2, DST, NCF4, SVBP, SELENOS, ANG, ITGAM, NCMAP, GMFG, TOB2, SERPING1, MT-ND4, COXFA4, CD46, TPI1, ANKRD22, HSBP1, CAMP, SERINC5, ELMO1, GPR183, MSC, PLA1A, DPYD, ATP5IF1, NRP2, FCGR2A, BLOC1S2, UQCC5, CALM2, TALDO1, PTGIR, ETS2, CUL1, TAGLN2, SLC40A1, SLAMF8, MMP2, P4HA1, MLKL, SLC41A2, KLF6, P4HB, NEURL3, CLIC2, HSPA9, PIK3CB, CHMP1B, ABHD12, SLC7A5, HES1, ACTR3, FLNA, CD74, NDUFA11, PSTPIP2, PTGER4, ACTG1, INHBA, ABRACL, TNFRSF21, TLR1, SCARB2, LGALS3, MIF, CTSD, SARAF, APOC4, HSD11B1, SOCS3, JUNB, RBM17, PPA1, MTHFS, DCSTAMP, A4GALT, MGLL, IFI44, GYPC, IL1B, PLEK, NUFIP1, SRI, MARCO, RNASE4, BHLHE41, SLAMF1, SERPINE1, CFLAR, TCN2, TFRC, CTSK, AIF1, ADAMDEC1, SRSF3, PLA2G15, CLEC12A, DNASE2, RMDN3, TTC39B, PKM, CHCHD10, INSIG2, CFP, ACAT1, IL2RG, DPP7, RASSF4, SIGLEC11, TBC1D9, HK3, KYNU, UBE2L6, CDC42SE2, SLC7A8, ITPR2, STOM, HSD17B11, ARHGAP18, FPR3, BCL2A1, TMEM51, RHOA, IGFBP7, MT-ND2, PRPF31, YPEL5, CD38, PFKFB4, CD84, SMAP2, MAP2K1, CLEC6A, RIPK2, ADAP2, PELI1, IL4I1, SLC2A1, CNTLN, ACSL1, SGMS2, RGS2, MPZL1, MYOF, TUBA1A, LILRB4, APOC2, PRKCD, CD82, LY86, GLO1, FLT1, NCF1, CD37, MEF2A, TFEC, IFIT2, IL7R, SLC2A3, GALM, CD302, OSM, LILRA4, VOPP1, STK17B, HSPB1, CORO1A, PRKACB, TNFSF13, ENO1, OSBPL11, BNIP3, GPI, UCP2, RNASE2, ITGA6, APOBEC3A, CFL1, PEA15, RGS16, SLAMF9, SPP1, TXN, HK2, RUFY3, NOP10, RASSF5, CD3D, TNFAIP6, PPP1R15A, ARHGEF10L, EIF2S2, ATF3, ARL6IP4, PTPN12, KCTD14, TANK, UBE2E2, GSN, HDDC2, CCL5, SLC16A3, METTL1, IDO1, S100A11, ALDH2, RPLP1, GPR34, PIM1, GZF1, GEM, SEMA4D, REXO2, RGL2, CHIT1, CHCHD6, ZFYVE16, NPC2, KLF4, LTA4H, GPNMB, HEBP1, CREM, PFKP, G3BP1, SDCBP, ARHGDIB, PFDN5, LMNA, PLAU, IRF1, PRDX5, TIFA, FCAR, STX11, HSPA5, NBN, MAN1A1, MAFB, EGLN3, EAF1, MFSD1, CNBP, GRN, NDFIP1, ATP2B1, LRP1, LIMS1, PSMB8, PEPD, GBP7, HINT1, TUBB6, CSF2RB, DNASE2B, GBP2, FOS, SUCNR1, TNIP1, PLBD1, ARFGAP3, S100A9, CCR5, CD44, SLC39A10, ADI1, APOBEC3C, CCDC69, ICAM1, RHOU, FUOM, WDFY3, ETV3, HAVCR2, CD300LD, PTGS2, RASSF2, CAPG, BSG, ACP5, HACD4, MBP, ECM1, C2, AP1S2, GPR84, ZFP36L1, ANXA5, LAMP1, SCIN, ZEB2, TAP2, TAP1, GK, PTGES, FXYD5, ARMC12, SLC39A8, ITGB2, NME3, SDC4, JPT1

Column: mmc5.xlsx-Mac_subcluster_8-Gene-ID
Genes (581): ERH, TUFM, CENPN, STK17A, MRPL12, ARL6IP1, KNTC1, RAD50, KIF15, PPM1G, CD2, KNL1, MCM10, CBX5, CDC25B, VBP1, CENPK, DNAJB1, RFC3, THEMIS2, CCNE2, PSMA4, CD3D, FCAR, NCAPD3, LTB, TACC3, FTL, PKMYT1, HSPD1, DUSP4, FAM111A, CORO1A, HAT1, SNRPD3, TMSB15B, FCGR2A, ELL2, SLAMF9, ATP13A3, HMMR, SCIMP, ATP5PO, BRCA1, LSM3, APOL6, CFD, SNRPB, NUSAP1, MTFR2, VRK1, CDC6, CCDC69, CCT6A, TXN, MCM4, RER1, KPNB1, ANXA1, CSTA, VEGFA, ITGA6, PRR11, KIF22, TUBA1B, SUB1, DSN1, HSP90AA1, NLRP3, NCAPD2, KIF20B, LIN54, ETS1, CDCA2, SKA2, NR4A2, TPI1, CKS2, SPDL1, ELOB, GPCPD1, GBP2, PSAP, GINS2, NFAM1, SLC6A6, CCNA2, RPL35A, CIP2A, TNFSF13B, NEK2, SCPEP1, BUB1B, PTPRE, DEPDC1, IDH2, DNAJC9, GTSE1, MPHOSPH9, HNRNPA2B1, C5AR1, SEMA4A, TOP2A, KNSTRN, LRRK2, XPO1, DTYMK, SRSF2, C1QBP, APOC1, FOSB, SNAP23, ASPM, GMPS, SERPINE1, ITGB3BP, E2F8, FN1, HMGN1, CBX3, PLK4, RPA3, NSD2, HTRA1, LSM7, AP1S2, SERPING1, TKT, HNRNPD, SERBP1, SRP9, CD14, RGS16, ATF3, SIGLEC11, CCNB2, NAAA, TGM2, DCTPP1, ILF3, HOPX, RPS20, LRRCC1, EIF5A, DMAC1, CALM3, PRCP, ZEB2, TIPARP, CD163, RFC1, EAF1, AHNAK, KYNU, CDK1, SSRP1, XRCC5, SPC25, EMILIN2, CEP57, BST2, ACTG1, POLD2, IFI16, NUCKS1, ZFP36, TTF2, RPS17, TMPO, NDUFB7, PTPRC, KIF4A, BORA, ANLN, TUBA4A, AIM2, JUNB, ZWILCH, SIVA1, CANX, PSMB9, LIG1, HNRNPR, ITGB1, RBL1, LBR, TMEM144, SMC4, TK1, LSM2, CXCL10, HNRNPK, KIF14, WDHD1, ORC6, CCNB1, TFDP1, NDC80, PTGES3, BANF1, PTTG1, RARA, SLF2, DDT, LILRB4, VMO1, VPS35, CDK4, XRCC6, GMNN, PRIM1, PARP1, CENPE, CHMP1B, DDX39A, LMNA, CXCL16, PSMA7, HMGB3, KIF18A, CDC20, LMNB1, HBEGF, TRIP13, PSMA1, FAM111B, SKA3, COPS9, CACYBP, MIS18A, UBB, ITM2C, SOD2, LAT, CXCL11, YWHAB, PLA2G2D, RANBP1, RCC2, ZGRF1, ECT2, IMPDH2, IFNGR2, SMC2, BTG2, PRC1, BIRC5, MDM2, SGK3, IER3, DDX5, RAD51, CLEC2D, PTGS2, PTAFR, ATP5IF1, CALM1, GMFG, TRA2B, RBMX, STX11, PELI1, PTBP1, MCM7, MTHFD1, PROS1, RPL22L1, ESCO2, ANXA6, FTH1, RPS27A, MELK, ATP1B1, CLSPN, PSTPIP2, CEP55, ZW10, SAE1, RPS25, NUF2, GZMB, TNFAIP2, CLEC7A, TUBB4B, RPS12, TMEM97, ARPC5L, PCLAF, CIT, MAFB, VDAC3, MAD2L1, CDK5RAP2, SERP1, NAMPT, BCL2A1, RPL14, ARL6IP5, CENPM, NCAPG2, TMEM131, NDUFA3, ANP32B, RPLP0, THBD, GZMA, DNMT1, MT-CO2, TLR2, PSMB8, YWHAH, PCNA, NAP1L1, CPVL, ATP5PF, CDKN1A, JAK2, SPAG5, NKG7, AURKA, RPA2, MCM6, GLUL, MRPL20, CKS1B, RPL10, FDPS, HEBP2, NFE2L2, TMEM106C, BUB1, ATP5MK, CDKN3, MYBL2, GPR183, NCAPG, CMC2, PSMD2, SNRNP25, RAC2, HACD3, RAD51AP1, ANXA4, LRP1, ATP6V0A1, ARHGAP19, YWHAQ, WARS1, SPOCK2, SCIN, MRC1, MTDH, NCF1, CD3G, CKAP2, DPM2, BATF, MAD2L2, SMC1A, RHOA, KHDRBS1, DTL, DDX46, CD8B, HES1, LTA4H, ENO1, SRSF3, CPAP, GINS1, DLGAP5, MAGOHB, TBC1D9, PSIP1, IQSEC1, RHEB, SH2D1A, NAA38, FNIP2, GNLY, FCN1, AURKB, CCDC167, SASS6, KIF5B, UBL5, STMN1, SPCS3, SNRPD2, RPS3, RRM1, APRT, ZNF93, MIS18BP1, PLGRKT, CD8A, NFIL3, KIF11, POLQ, KLF4, PLBD1, MCM2, TRIM38, HJURP, FPR3, ZNF267, NINJ1, IFI30, NAP1L4, SLC25A5, USP1, JPT1, CDCA8, IFITM1, ZWINT, ARHGDIB, NCAPH, IL13RA1, MZT1, RBM47, PSMA5, PA2G4, DEK, MCM3, SPC24, USP36, TCEA1, MRPS11, CKAP2L, HELLS, DBF4, ROMO1, ITGAX, HSP90B1, FBXO5, INSIG1, SHCBP1, TTK, UBL3, TMEM176B, APOBEC3A, FOS, GSAP, ABCA1, ARHGAP11A, GPNMB, MKI67, DIAPH3, SGO2, POLA1, PLAUR, PPIB, BARD1, CD44, RPL39, RASSF4, SUZ12, MAN2B1, MRPL51, KIF2C, LCP1, HDGF, CDKN2C, CCDC34, CFL1, CLEC5A, G0S2, PEBP1, IFNAR1, FGR, MT-ND3, COTL1, GAPDH, THBS1, POC1A, CENPW, GK, ICOS, CCT4, SP100, CSF1R, SGO1, CDK2, MAFF, BUB3, TOPBP1, MYADM, TRAF3IP3, RHOU, NDUFB4, ANP32E, NUCLEOLIN, RGS2, BRCA2, GZMH, HINT1, ARL3, PRKDC, ATP5MC2, TYMS, CDCA5, DCK, MT-ATP6, RIPK2, LSM4, DUT, NCAPH2, IL2RA, CENPU, PLK1, LIME1, PTMA, NDUFA12, NASP, TMEM176A, PHF19, PFN1, IFIT2, CTSS, CDCA3, SKA1, FANCI, DHFR, HNRNPAB, MPEG1, HSP90AB1, CD83, HSPH1, ATAD2, EED, TUBB, SMC3, ATPSCKMT, MRPS16, CSF2RB, SLC31A2, RAD21, IDO1, CENPP, SYNGR2, WDR76, MCM5, RACGAP1, ARHGEF39, RRM2, ATAD5, NCF2, SERPINA1, CHEK1, HMGB2, BAZ1B, SLIRP, CBFB, IGF2R, RNASEH2A, NACA2, UBD, CKAP5, CNIH4, NAA50, KIFC1, DCTN3, HP1BP3, IL1B, MPC1, CENPF, CHAF1A, RAN, TPX2, TCF19, HSPA8, MIF, KIF23, ARPC2, FCGR2B, MMP19, KPNA2, RBBP7, EZH2, SNRPD1, HMGB1
